Paper: PMC10901089
Gene lists read by software from the paper's tables and supplementary files (Rummagene). Names were converted to human gene symbols, whatever the organism studied; row order is not kept.

Column: mmc1.pdf-2-Gene
Genes (8): GPER1 EDN1 ANKRD1 EGR1 GAPDH YAP1 CCN1 CCN2
